Gene lists read by software from the paper's tables and supplementary files (Rummagene). Names were converted to human gene symbols, whatever the organism studied; row order is not kept.

Genes (169): LPP, SORBS1, GPRIN3, TMEM47, GNAO1, MPP7, CXCL14, IGSF11, PMP2, MRGPRF, ZNF280B, CFL2, KCNMA1, SLC37A2, PPARGC1A, PGM5, CKMT2, SNX10, PRUNE2, CP, ANGPTL1, TAGLN, CSRP1, KCNA5, CHST11, CTNNA3, GLDN, FILIP1, CLEC5A, CCL4, INPP5A, FGB, FLVCR2, CRISPLD2, FLNA, CLDND1, HNRNPC, PDE5A, THBS2, FXYD1, LMO3, GDF15, PNPLA8, KCNAB1, LMOD1, NUP210, NRAP, EFHD1, CD36, CCL19, CSRP2, NETO2, ACADL, CD300A, MGP, IGFBP2, AIF1L, SORBS2, FHL5, IGFBP5, SRPX, TIMP4, FN1, IGSF21, TCEAL4, RPS17, RNASE1, MSR1, PLAC8, PLSCR4, APOD, AGTR1, LRRC40, FGF12, CNN1, TGFBR3, GPX3, LAMC1, ROR2, PNN, TSPAN33, SLCO2B1, MPEG1, CD300LF, AOC3, MYH11, NMD3, PDGFD, ACACB, SMPDL3A, MYH10, IL1RN, CD8A, SULT1E1, RASSF3, SFRP1, CCN5, CD14, COL1A2, CYBRD1, FBLN1, SCARA3, ADAMTS1, PPP1R14A, STAC, PRKAR2B, HSP90AA1, DES, SERPING1, CD4, PIK3CD, MMP1, ESR1, PLN, AKR1B10, CPE, CAV1, MRAP2, GREM1, TIMP3, IL10RA, MAP3K20, RAB14, TMTC1, IRF8, GALNT3, GABRA4, SGSM1, COL11A1, MAP3K7, IGFBP7, ALDH1B1, RBPMS, CLEC7A, TMEM169, PRR11, MYOC, NUP54, HSPB8, PDCD7, LTBP2, APOE, SPARCL1, CHRDL1, RGS5, COL1A1, CXCL16, RCAN2, NGFR, MAOB, NEGR1, CAV2, SYNM, CDH11, CXCL5, SMOC2, MMP12, KANK1, CCR5, PDLIM3, ALOX5AP, BCL11A, DEF6, ANKRD44, CFL1, ERRFI1, DIXDC1, PNKD, RHAG
Column: medscimonit-26-e920754.nxml--GSE75240
Caption: We also found that FLNA was strongly correlated with CAV1, CFL2, LPP, and MYH11 (**Table 4**)  PPI with 6 intersecting DEGsFLNAESR1KCNA5KCNMA1FN1COL1A1HSP90AA1AGTR1IGFBP5NGFRAPOEMYOCCAV2

Genes (86): SORBS2, PDCD7, RGS5, IGFBP7, IGFBP5, SYNM, ANGPTL1, FGB, TAGLN, FLNA, SPARCL1, PRR11, CD36, KCNAB1, PGM5, CYBRD1, LPP, PDLIM3, SERPING1, GPX3, SRPX, SORBS1, PDE5A, AOC3, TMTC1, NEGR1, PNN, PNPLA8, CFL1, NMD3, LMOD1, PRKAR2B, CAV2, MAP3K20, CPE, TIMP3, TMEM47, CHRDL1, GREM1, TCEAL4, CSRP2, DIXDC1, SMOC2, SFRP1, CSRP1, RPS17, INPP5A, COL11A1, HSP90AA1, MYH11, MAOB, FHL5, ANKRD44, HSPB8, PLN, FBLN1, KANK1, LRRC40, CXCL14, COL1A2, CDH11, CFL2, CNN1, ADAMTS1, COL1A1, PRUNE2, MPP7, AKR1B10, RAB14, NUP54, CAV1, DES, PDGFD, TGFBR3, RNASE1, HNRNPC, PPP1R14A, CLDND1, LAMC1, ACACB, MAP3K7, PLSCR4, MRGPRF, FILIP1, RASSF3, CRISPLD2
Column: medscimonit-26-e920754.nxml--GSE54083
Caption: We also found that FLNA was strongly correlated with CAV1, CFL2, LPP, and MYH11 (**Table 4**)  PPI with 6 intersecting DEGsFLNAESR1KCNA5KCNMA1FN1COL1A1HSP90AA1AGTR1IGFBP5NGFRAPOEMYOCCAV2

Genes (59): GALNT3, CFL1, CHST11, SMPDL3A, ERRFI1, ROR2, ANKRD44, MAOB, FGF12, PRKAR2B, NETO2, TIMP3, IGSF11, IGSF21, ZNF280B, MAP3K7, CAV1, PDCD7, PPARGC1A, FN1, FBLN1, RPS17, CXCL5, MSR1, NUP210, SGSM1, PMP2, PNPLA8, RHAG, SULT1E1, LRRC40, MYH10, RAB14, PIK3CD, CFL2, EFHD1, SORBS1, GPRIN3, LTBP2, CLEC7A, MRGPRF, MYH11, GNAO1, LPP, AIF1L, GABRA4, NRAP, NMD3, ESR1, TMEM169, DIXDC1, CTNNA3, HSP90AA1, PNN, NGFR, CCL19, FGB, STAC, AKR1B10
Column: medscimonit-26-e920754.nxml--GSE7084
Caption: We also found that FLNA was strongly correlated with CAV1, CFL2, LPP, and MYH11 (**Table 4**)  PPI with 6 intersecting DEGsFLNAESR1KCNA5KCNMA1FN1COL1A1HSP90AA1AGTR1IGFBP5NGFRAPOEMYOCCAV2

Genes (127): GALNT3, PRR11, DEF6, COL11A1, GPRIN3, SGSM1, MAOB, HNRNPC, PRUNE2, ALOX5AP, MYOC, PMP2, FILIP1, RASSF3, PPP1R14A, ZNF280B, CKMT2, PDE5A, ACACB, CCN5, IGFBP2, FGF12, CD300LF, SULT1E1, GDF15, CLDND1, DES, COL1A1, MRGPRF, LPP, PDGFD, BCL11A, SYNM, NUP54, CD8A, SFRP1, CD14, ADAMTS1, PPARGC1A, SNX10, SMPDL3A, RCAN2, PLAC8, COL1A2, GREM1, LMO3, AGTR1, CFL2, LMOD1, MMP1, CSRP1, APOE, CD300A, CTNNA3, IL10RA, ANGPTL1, NGFR, MGP, TSPAN33, IGSF21, FLVCR2, CCR5, CSRP2, THBS2, ACADL, TAGLN, IRF8, CD36, FN1, PNKD, IGSF11, PGM5, CNN1, CLEC5A, AIF1L, CLEC7A, CRISPLD2, CDH11, NUP210, TMEM169, SLCO2B1, CCL19, CHRDL1, INPP5A, MSR1, CAV1, SLC37A2, SORBS2, CCL4, AOC3, PLN, ESR1, RBPMS, FXYD1, MMP12, MPP7, FHL5, KCNA5, NETO2, KANK1, STAC, CD4, KCNAB1, ROR2, FLNA, NEGR1, ALDH1B1, GLDN, MAP3K20, LTBP2, MRAP2, CP, APOD, CHST11, KCNMA1, GABRA4, CXCL14, MYH11, MPEG1, SCARA3, TIMP4, CXCL16, IL1RN, TMTC1, RHAG, GNAO1, NRAP
Column: medscimonit-26-e920754.nxml--Unnamed_6
Caption: We also found that FLNA was strongly correlated with CAV1, CFL2, LPP, and MYH11 (**Table 4**)  PPI with 6 intersecting DEGsFLNAESR1KCNA5KCNMA1FN1COL1A1HSP90AA1AGTR1IGFBP5NGFRAPOEMYOCCAV2

Genes (99): SORBS2, FLVCR2, FBLN1, THBS2, SPARCL1, GPX3, HSPB8, TSPAN33, LMOD1, CNN1, MAP3K20, CCR5, TIMP4, CPE, TCEAL4, CXCL5, SERPING1, SRPX, RCAN2, LPP, LAMC1, MPEG1, LMO3, CD300A, PNKD, TAGLN, AOC3, DEF6, ALDH1B1, ALOX5AP, MRAP2, PDGFD, APOE, CD4, IGFBP2, PPP1R14A, PDLIM3, RNASE1, SLCO2B1, MYH10, FXYD1, AGTR1, CCL4, SYNM, AIF1L, PRUNE2, MMP1, CFL2, CCN5, GLDN, CSRP1, CLEC5A, SNX10, SCARA3, CAV2, CD8A, IL1RN, CP, LTBP2, BCL11A, ACADL, CYBRD1, MYH11, TMEM47, MYOC, EFHD1, SORBS1, MRGPRF, CKMT2, IGFBP7, ERRFI1, KCNA5, IRF8, MAOB, SMOC2, MGP, CXCL16, PIK3CD, IGFBP5, SLC37A2, NUP210, MMP12, FHL5, PLAC8, PLSCR4, CD14, RBPMS, KCNMA1, INPP5A, PLN, KCNAB1, APOD, CD300LF, CSRP2, TGFBR3, RGS5, IL10RA, GDF15, KANK1
Column: medscimonit-26-e920754.nxml--Unnamed_8
Caption: We also found that FLNA was strongly correlated with CAV1, CFL2, LPP, and MYH11 (**Table 4**)  PPI with 6 intersecting DEGsFLNAESR1KCNA5KCNMA1FN1COL1A1HSP90AA1AGTR1IGFBP5NGFRAPOEMYOCCAV2

Genes (30): MMP1, TIMP3, CCR5, MYH11, COL11A1, FBLN1, IGFBP5, AGTR1, CXCL5, CP, TAGLN, CXCL14, ESR1, HSP90AA1, LAMC1, CAV1, COL1A2, SPARCL1, MGP, CHRDL1, COL1A1, CXCL16, ADAMTS1, CCL19, THBS2, FLNA, IGFBP7, APOE, CCL4, FN1
Column: medscimonit-26-e920754.nxml--Name
Caption: We also found that FLNA was strongly correlated with CAV1, CFL2, LPP, and MYH11 (**Table 4**)  PPI with 6 intersecting DEGsFLNAESR1KCNA5KCNMA1FN1COL1A1HSP90AA1AGTR1IGFBP5NGFRAPOEMYOCCAV2

Genes (6): MAOB, CAV1, LPP, MRGPRF, MYH11, CFL2
Column: medscimonit-26-e920754.nxml--Unnamed_0
Caption: We also found that FLNA was strongly correlated with CAV1, CFL2, LPP, and MYH11 (**Table 4**)  PPI with 6 intersecting DEGsFLNAESR1KCNA5KCNMA1FN1COL1A1HSP90AA1AGTR1IGFBP5NGFRAPOEMYOCCAV2

Genes (12): MYH10, CSRP2, LMOD1, CNN1, MGP, COL1A1, FN1, FLNA, CSRP1, HSP90AA1, TAGLN, SORBS1
Column: medscimonit-26-e920754.nxml--MYH11
Caption: We also found that FLNA was strongly correlated with CAV1, CFL2, LPP, and MYH11 (**Table 4**)  PPI with 6 intersecting DEGsFLNAESR1KCNA5KCNMA1FN1COL1A1HSP90AA1AGTR1IGFBP5NGFRAPOEMYOCCAV2

Genes (13): MYOC, ESR1, NGFR, KCNMA1, FLNA, FN1, COL1A1, AGTR1, HSP90AA1, APOE, KCNA5, CAV2, IGFBP5
Column: medscimonit-26-e920754.nxml--CAV1
Caption: We also found that FLNA was strongly correlated with CAV1, CFL2, LPP, and MYH11 (**Table 4**)  PPI with 6 intersecting DEGsFLNAESR1KCNA5KCNMA1FN1COL1A1HSP90AA1AGTR1IGFBP5NGFRAPOEMYOCCAV2

Paper: PMC7077060
